Paper: PMC3255547
Gene lists read by software from the paper's tables and supplementary files (Rummagene). Names were converted to human gene symbols, whatever the organism studied; row order is not kept.

Column: supp_007401_DMM007401TableS6.xls-EWS-FLI1_signatures-Table_S6_Overlap_of_differentially_expressed_genes_in_Tg_HSP_EWS-FLI1_embryos_and_human_EWS-FLI1_signature_from_Smith_et_al_2006
Caption: Supplementary Material
Genes (330): ZDHHC24, SMARCA2, PHF12, TMEM244, HDAC6, ITPKB, TAFA2, GABPA, SOX11, PCDH9, FLI1, TPH1, ECI1, FLT4, SELENOT, GAPDHS, EAPP, JAG1, KCTD12, PMEL, DENND2B, CPA2, ATP5ME, GYG1, CNFN, ZFAND6, IRX1, PIK3CG, RAB40C, KRT15, RIDA, LNPK, DMBT1, STRBP, NCK2, NUDT4, LAD1, STARD13, NME4, PRDX3, AKAP6, SULT4A1, CBFA2T2, MTMR4, NOG, MMP14, NRROS, TCN2, TMEM135, CDH1, PDGFRA, TRIM55, GNMT, GTPBP1, ATP2B2, TRIM29, TPH2, ADGRL1, CA4, SYCP3, SVIL, FYN, SIK1, PYCARD, MYL6B, ZNF256, NPNT, ROBO1, DHDH, COL4A1, PRSS21, YIF1B, GRN, MX1, CLDN11, DMRT1, FHL3, ARL11, IER2, BTK, ATP2B4, DHX32, DCHS1, ZP2, CTNNA2, HLX, FGD5, F2R, PLXND1, APBA3, ETV6, FOXA2, TUBA1A, DUSP5, EPO, SYT9, AACS, VDAC1, SLC25A37, PEPD, CLU, RHOB, SMAD4, LMO2, COL14A1, SLC40A1, SEC31A, NRBF2, MMD, GADD45A, FOS, COL1A2, SPTAN1, INA, GTF3A, OTOF, IRX3, TTN, HNRNPA0, BACE1, M6PR, IGDCC3, HSPB8, CRTAC1, CDH17, NME2, C3orf70, QDPR, SEBOX, SLC2A3, HPD, ARHGEF4, ARHGDIB, TLX2, RIOK1, SFSWAP, SAT1, RAB3C, PDP1, TMEM38B, CACNG2, CCDC83, CISD1, TMEM41B, KLF3, ARL4A, PPP2R2C, TPM4, DMXL2, GUCY1B1, UQCRC2, CREB3L2, MED9, ALAS1, HSP90AB1, TAGLN3, RPAIN, TBX1, SLC15A4, MASP2, CPM, ATPAF2, PPARA, PCDH20, LRATD2, PFN4, PDE3B, ACER2, MPV17, CRELD1, PKP3, ESM1, SMARCAL1, H1-0, ALDH18A1, HSP90B1, MDK, EIF2AK2, GSTP1, TUSC2, COL15A1, MEF2C, TFDP2, PCDHGB3, MT-ND5, MSRB1, ANXA4, GLMN, EML2, TRAPPC8, SLC25A43, SLC35E1, TARDBP, HOXC11, JAK1, B3GNT3, KALRN, GRIN1, SF3B5, GSTCD, FHIT, DCUN1D2, SGK1, EGR2, SNX27, CBR1, PDE6H, NEUROD1, HHATL, MYOZ1, KCNJ5, FZD2, DSPP, CBLB, HOMER3, SRP68, PRKAG2, GPX1, LDLR, FUT8, PDCD6, DTYMK, EPB41L3, UNC13D, PCDH10, BZW2, ITPRID2, ZFAND2B, ARHGEF9, PYGL, PCDHAC2, TMEM229B, COX4I2, INTS7, PLK2, NDEL1, ZNF451, COL9A2, PCDHGC5, PEG10, SPATA4, TRIM21, RAB13, ZFP36L2, ITGA5, PLCG1, BIRC6, CAPN5, PARP12, KSR2, ARHGEF17, EHD1, NEUROG1, S100A1, SOD2, DMTN, LRRC15, HSP90AA1, PXN, TRIM25, WEE2, FOXO3, CASP8, TRMT9B, ELAVL2, WNT2, TFAP2B, TOP1, SYNE1, EPAS1, STK38L, CA2, PBX3, TGFBR2, ADGRG4, RDH16, ACACA, SLC25A22, HABP4, KLHL25, MMP13, SACS, KDR, H2AX, SLC7A1, RBM25, PRICKLE1, PDX1, PLS1, S100B, RLBP1, DST, GNPDA1, TBR1, PLEKHH1, PON2, AANAT, SERPINE2, PPP1R13B, GAPDH, WDR41, MAOB, KRT18, CDC27, CKB, DNAJC19, GNA13, RPRD1B, OTOP1, FTSJ1, LRRTM1, CDC34, DIP2C, WDR1, RAB20, PCMT1, THEMIS, TIE1, ITPR3, ARF4, ZP3, NRP1, CHCHD3, AGPAT3, ADGRA3, CALR, DCTN2, SUPT3H, WNT8B, ALG13

Column: supp_007401_DMM007401TableS6.xls-EWS-FLI1_signatures-Unnamed_1
Caption: Supplementary Material
Genes (492): PAPOLA, CS, CPVL, GGA2, MRPL42, TBC1D15, HELLS, TCERG1, ASIC2, SLC17A7, NXT2, HMGN1, WDR12, POLD3, IVNS1ABP, MCM4, PABPN1, PPP2R2A, ATAD2, CNOT1, SH2B3, TRHDE, DCLRE1A, CITED2, RAD51, CLSTN2, DIMT1, SDHB, LRIG1, GCH1, GNAI3, AKAP8L, MEIS1, NUP205, USP9Y, NIF3L1, IL1RAP, SLC1A4, SRSF3, ARHGAP19, GNL3, HNRNPD, CHEK1, CBX5, SLC43A1, GALNT7, NKX2-2, CHAF1A, HMGCR, NELFE, ALX3, RAD51AP1, EPHB3, SAG, CEP85, SUMO1, PDHA1, DCP2, SYT1, PRIM1, NET1, RYBP, USP33, GART, PHGDH, RAD51C, TARDBP, SMOX, GMNN, RAP1GAP, CAV2, NGDN, PBX2, NEK4, UNC13B, CES1, RMI1, PLK1, FCGRT, NRG1, LSM4, EGR2, ORC1, SERPINB8, SLBP, ACP3, UPF3B, MSH6, ACTN2, FADD, RAE1, PBX1, ADRB3, DLG2, TPX2, FNBP1, RPA2, NR0B1, FLRT2, EPB41, GLS, AASDHPPT, GSTM2, FDX1, FLI1, NUP85, CENPN, MPHOSPH6, MRPL1, FANCI, UBE2V2, DLGAP5, RANBP1, DCLRE1B, DMAC2L, MYO10, MCM5, MYC, TFAP2B, TMPO, LUC7L3, CDCA3, TRUB1, MKKS, GNPAT, EXT1, CHORDC1, NELFCD, PRKCB, TMEM131, CDH11, GAS1, AMMECR1, ACIN1, PAICS, NFYA, EIF3B, ZNF106, PDSS1, RCHY1, HIPK1, DDX46, BLM, MDFI, SMAD6, SKP2, NASP, CDC7, NUP88, KMO, TNNT1, MYOM2, XG, UAP1, NEO1, MAPT, KIF2C, CDC20, NPY1R, CDK14, NUDT1, TCP1, NDC1, TRA2B, CSTF1, PASK, USP20, UMPS, ACTR6, GPSM3, BLMH, FANCA, GMPS, DONSON, AGPAT3, CUL1, GSTM1, LMNB1, RPIA, BAMBI, SKIC2, PSRC1, DBF4, POLA2, LBR, SLC25A21, TIMELESS, CLDN1, GLCE, MSX1, GRK5, ARHGEF6, MRPS27, ACP1, POU4F2, SMARCC1, SLC20A1, ILF3, DNAJA3, TAF5, AIMP1, MRPL35, ORC2, CLCN3, R3HDM1, CDKN3, RXYLT1, NSD2, MRPS7, CENPM, AURKB, HSPH1, DHX9, CSTF2, ADRA2C, AMACR, PFKP, PRDX3, RNASEH1, SORD, CCK, CELSR2, FKBP4, HIP1R, EXOSC2, DBN1, MCM7, PAXIP1, RFC5, CYRIA, GMFB, ELAVL1, PTPN13, SUZ12, HMGB3, GLG1, RAD54B, LANCL1, HEXIM1, HNRNPA1, FADS1, POLE2, SMC2, ABI2, DEPDC1, CSPG5, AKAP7, TMEM97, MTMR4, SRR, DYRK3, CEP55, PRMT1, FEN1, TMEM47, WASF1, SLC24A3, SRSF1, NDUFS2, NFATC2IP, GSTM4, CDS1, MTHFD1, SIRPA, MTX1, PSMA3, OLFM1, XDH, MRPL39, KDSR, CLEC11A, TACC3, CAPRIN1, NAP1L1, CDH4, EXO1, GNL2, KIF15, PTTG1IP, RBBP8, MRPL19, CAV1, SRRM1, SFPQ, MAPRE1, NUP50, HOOK1, EXOSC8, HIGD2A, ICMT, CDT1, SALL2, DTYMK, DNAJC12, RPL13, NELL2, PA2G4, TRIM2, KIFC3, JAK1, PCCA, YPEL5, FUCA1, ZNF467, HS2ST1, SEH1L, NUDT11, NBN, CAD, NUP58, PXMP2, MYD88, GATA2, RUNX3, NDUFS6, HMGN5, ATP13A2, USP1, NUP107, TIA1, PFAS, SLC37A4, PRUNE1, IPO4, TYMS, PMPCA, ANP32A, CRLF3, GYG2, SNRPA1, E2F5, EFNB1, KDM5B, SRPK1, PCDH17, TMEM70, ADH5, MSC, NGFR, STEAP1, SSX3, RRP1B, CDH8, PPP1R1A, CSE1L, NCKAP1L, ASRGL1, TOP2A, SOX11, RAN, IDH3B, RBM17, ZNF232, BIRC5, WDHD1, MAD2L1BP, SHMT2, CDC45, CDCA8, STK32B, MNS1, FOXM1, BUB1, ACACB, SPATA13, NMI, NOP56, LSM2, VEGFA, WDR47, EZH2, RCOR1, PTPN14, NUP37, RRM1, FBL, TRIB1, CCNB2, DAPK1, ERI2, ZNF200, CDC6, PRRX1, BRD1, CCNF, KIF14, HSPA14, KHK, LAMB3, ZDHHC3, BCCIP, DNAJC11, ISL1, RHOH, AHCY, XPO7, RCC1, RNF44, RIDA, PADI2, PDIA5, MACROH2A2, POU3F1, PTGER3, DARS1, LY96, GSR, TSN, NUP155, CENPA, CEBPB, C5, CAB39, DNMT1, NPY5R, PSME3, BACE2, FOLH1, NOL8, RFC1, MRPS31, WDR77, HIBCH, RELA, SRSF7, DAPK2, PPFIA3, CCND2, PTBP1, EIF5B, DNAAF5, MCM10, NOL9, RFC3, DUS1L, TCF3, PPP6C, PEG3, USP31, NCAPH, APEX1, PPIF, PPP1CC, IRS2, SSH1, SSX2, CD83, ECT2, ITGB3BP, GTSE1, HAP1, PITRM1, PPM1G, LDB2, RGL1, POP1, BGLAP, MKI67, PKNOX1, CHAF1B, SPAG5, CCP110, ABCB6, SH3GL3, CACNB2, MAP3K15, PRC1, ID2, DKC1, EIF2B5, MEN1, SSRP1, AURKA, CTPS1, SRPK2, SERBP1, TNS1, PATZ1, FZD1, RSBN1, DUS4L, NAA30, SLC5A6, RBMX, MRPS14, ARMC8, MDC1, KHDRBS1, RNASEH2A, SLC39A4, SMC4, METTL17

Column: supp_007401_DMM007401TableS6.xls-EWS-FLI1_signatures-Unnamed_3
Caption: Supplementary Material
Genes (450): HESX1, OTX1, CMAS, MYCL, FOXD3, PRDX1, CXADR, SOX3, ALCAM, FRG1, FGFR4, IER5L, TFAP2C, PHC3, RARA, DLL1, RHBDL3, UNC119, SLC16A9, BCL2L13, PTGS2, CEBPD, MLLT3, TK1, TGFBI, PIM1, ATP2B1, FZD8, BMP2, NISCH, CD99L2, S1PR1, SOX11, SH3GL2, TBX3, ACKR3, ELOVL6, NECTIN3, COL9A3, PLCG1, LMNB2, FGF18, ASCL1, CAVIN2, TCF12, SERPINH1, BIRC2, BAZ2A, CDO1, INKA1, DAG1, ESRP1, ITM2C, COL18A1, NDUFAF6, CXCR4, CD2AP, HOXD10, FBP1, LFNG, SKI, WIF1, HOXB5, ZNF335, FST, ANGPTL4, PLA2G12A, B3GNT7, MDK, NOG, RABL6, SIX6, ACAP3, FPGS, PFKFB1, PAX6, AKR1A1, TLX2, OLIG2, HNF1B, ITGB5, CDC42EP4, PHPT1, BMI1, FGFRL1, SLC22A5, FZD7, HOXC9, INPP5B, KCNB1, CUX2, PKP1, NUAK2, HEY1, NR2F1, CLDN5, HES1, ARL4C, SALL4, WNK1, RBBP6, PPM1H, NGF, NKX2-8, GAS2L1, ANGPTL7, NEU3, DHRS3, ATF7IP, STRA6, RBP4, TCF15, NPM1, FBXO3, COG5, ARPC5, RIOK3, ZHX3, RASAL2, LITAF, CTSL, HOXC8, CNDP2, RSRP1, RBFOX1, CYP26A1, PLCG2, NKX2-3, NKX2-2, AKR7A2, CPEB4, FOXP2, NR2F6, FLAD1, CERCAM, HAND2, TMEM263, SALL3, HK1, HOXC6, ELF1, PPP2R1B, SNAI2, NRIP1, SHH, UBC, HOXB9, VAPB, ISL2, BMP3, ARRDC3, LHX5, RASGRP1, ADD3, MAFB, UAP1, SOX2, BTN2A2, CDH2, CCND1, ZIC1, ETNPPL, EBF2, IVNS1ABP, AHNAK, COL4A5, EIF1B, EPHA2, DECR1, FN1, ELAVL3, IGF2BP1, FGF8, FOXB1, MAPK3, ETV4, BARHL2, ATF4, SPRY4, ROBO3, SDR16C5, CEACAM1, SYNGR2, DUSP2, FMO5, PTGS1, NRARP, TAF1, FIGNL2, GULP1, FASN, CYP26B1, MYC, PIP5K1B, HSD3B1, GSC, BHLHE41, PCDHGC5, GPC4, KCNJ5, TGIF1, ZIC3, MSX2, IGFBP5, IFI44, WLS, OTX2, UCK1, UBR3, SLC32A1, DLX1, LRWD1, FGF3, GATD3, PANK3, DTNB, CLIC1, HOXB1, NRP1, INHBA, USP16, ZIC2, TMEM38A, REEP5, RAX, CAV2, EMP2, FOXA1, PDE4D, HES5, FOXI1, TP63, OCM2, SOX4, DLX3, HOXA9, STMN4, TMEM131, GGCT, CLDN9, FRZB, CHMP4C, ALPL, LGALS9, DIXDC1, ANKRD9, OAT, OPTN, HAS2, IRX1, SERPINA1, MEIS1, PYGB, IRF2BP2, SFRP1, ABCA12, TMSB4X, CHD4, HOXA3, HOXB3, SOX1, HADH, GLIPR2, ALDH1A2, DMBX1, TWIST1, EYA1, GADD45G, STK39, PMM2, ZFP36L1, APOA4, TGM1, SULT2B1, KRAS, GPD1, MAPK8, ABCB6, RHOV, UFM1, FZD9, LPCAT4, EFNB2, ZIC5, SAA1, COPB2, EPHA4, PTGIS, GLI2, DENND2A, KLF4, SNRPA, EPAS1, PCMT1, BMPR1A, EN2, MIA2, BCL6, ELL2, BRD2, RTN1, GATA3, PKP3, WNT11, IRX5, STAT3, SIX4, TES, MYF5, KCNC3, ETV5, PTPRF, SOX9, CDKN1C, CHRD, REM1, LMO3, PLXDC2, EIF4A1, SLC37A4, ELF3, CAV1, GAMT, SNX16, SPARC, NDRG1, CERS5, FOXC2, SHISA2, DLX4, BMPR1B, CDC27, MEIS3, TAAR9, TRIM71, COL2A1, IL16, PUS3, MEF2D, TIPARP, ZP3, PHLDA2, RIPK2, AOC3, GALNT6, NKX2-1, ANXA2, SULF1, FZD10, TOP1, ARFIP2, ATF3, DMRT2, TEAD4, SLC27A6, PTPRO, OLIG3, MIDN, ZDHHC15, SLC7A7, IP6K2, CERS2, IRAK1BP1, ANXA4, CCND2, POLR1A, LMO4, MEIS2, RCN3, TFAP2A, ZFP36, CLDN3, MCAT, ZBTB16, SDF4, HOXB6, MBP, DACH1, DNAJC3, CYP51A1, DNM1, C7, TEX261, LEFTY2, DKK1, ZNHIT1, PLEKHF1, TRIM55, COPZ2, DLX5, CES2, DDX20, TPBG, CREB3L3, SHD, FGB, RBBP8, IRF1, ZNF503, HOXD4, NFKBIA, MSX1, SOCS3, JUN, KLF2, PITX2, FABP2, PAX2, ISL1, SP8, SCEL, RARB, MYT1, TMEM54, TESK1, ZNF703, CYP2C8, NOVA1, LHX1, EMX2, CDCA8, MYL10, RASGEF1B, PIK3R3, HHIP, HEYL, HOXB8, FUNDC2, CXCL12, FAM204A, PPDPF, TIPE3, GINS2, NR0B2, EPHB4, PAK1, CH25H, CTSV, PTH2R, RASSF8, PGAM1, TEF, NME1, GJB6, FEZF2, MYOC, TBX6, SIX3, PDGFA, INA

Column: supp_007401_DMM007401TableS6.xls-EWS-FLI1_signatures-Unnamed_4
Caption: Supplementary Material
Genes (288): IL1B, BLVRA, NEK7, MDK, MGLL, IGFBP6, FGF7, CDH15, PDLIM4, IGFBP3, CAST, TLN2, VEGFC, CAMK2G, CASK, AP3B2, IL6ST, MYT1, ID1, CADPS, ADM, LOXL2, COL6A1, HOXB2, LARGE1, TSPAN4, UCHL1, ADAM19, MGAT2, RGS5, NMNAT2, CHST3, TH, GULP1, TRIO, TPM1, FAM3C, KIAA0408, CDC25B, PGF, MANBA, CCN1, PPIC, MAST2, EMP1, ADGRB3, PTH1R, TRAFD1, AKAP6, ITGA7, P4HA2, SETBP1, NFKB1, RNF144A, ABLIM1, ZFP36L2, SH3GLB1, NR2F6, RNFT2, MYOG, RCAN1, MEF2D, SRPX, COL11A1, RIMS3, NRBP1, NT5E, SCHIP1, S100A6, NEDD4L, ELAVL2, PLEKHA6, FARP1, CFI, MAP2, CALU, COL6A3, DKK1, PLS3, SAT1, PROS1, PTPRN, NFASC, DKK3, MYOF, PPID, NR3C1, CSRP2, ARFGAP3, FBN1, S100A10, IL32, MTSS1, BMP1, SNX4, MED21, PLXND1, THBS2, DDC, ARHGAP29, GATAD1, COL3A1, STMN2, NPC2, ADCY9, ACSL1, RAI14, PMP22, COL1A2, DCLK1, SCPEP1, LRRC8B, TNC, TSPAN7, TAGLN3, GATA3, OAT, ATP2B2, FLNC, SEC61G, L1CAM, MRPS6, TGFBI, RBMS1, SFRP1, SRPX2, SEC24D, FRMD4B, DRAP1, ITGA5, TDO2, PEG10, RUNDC3A, TTLL7, SATB1, NFIL3, TROAP, SNAI2, AKAP12, HSPA13, SYNPO, ZNF423, CXCL8, MVP, CDKN1C, SHB, DUSP10, LRRC17, BCL7B, PEA15, SPOCK2, C1S, SPRY1, S100A2, NCOA1, SYT11, CD44, GAP43, SPHK1, PDE2A, PLAAT4, NDRG4, CHRNA3, PTGS1, CAMTA1, CTSL, RIN3, KLF4, CREB3L2, PIR, NGF, ECM1, BMP7, MYO6, GAB2, GLS, CNTN1, ELOVL1, XBP1, FOXM1, ZSCAN9, DCTD, NEFM, TSPOAP1, MAP7, IGL, BHLHE40, PBXIP1, SLC31A2, SYNM, PTPN12, AK1, RNASET2, GPX3, FGF9, YPEL1, CKLF, NUCB2, LPCAT4, CST3, HEG1, CRMP1, MXD4, LMO1, DLGAP4, KIF5C, LAMA5, KIF13B, BTG1, CHN1, GBF1, DENND5A, TFPI2, PPIB, PAPSS2, RUSC2, INA, BCAR3, GALNT1, ISL1, ATP1B1, AKT3, RTN1, MMD, UGCG, IFI27, ADORA1, N4BP2L1, IL13RA2, PLAUR, PTGES, PTGS2, HEBP2, MTCL1, SERINC3, MEIS2, NCAM1, CDK2AP2, ASS1, CA12, MAPK1, SGMS1, TRAM2, CCL2, CXCL12, NEFL, GPC1, APBB2, FRMPD1, PLAAT3, TLE1, EHD3, SFXN3, STBD1, NCALD, FYN, CRYAB, COL5A2, IRF9, ELAVL4, PLAU, SPARC, CDC42EP2, APC2, CEBPD, SPRY2, LYN, PLK2, SEC23A, AHDC1, IL4R, NOL3, MARCKS, RHOBTB3, TNFRSF1A, SP100, PPP1R3C, OLFML2B, GOLT1B, TGFB2, LOX, FOSL2, ARNT2, COL6A2, CAV3, LIF, PALLD, DAG1

Column: supp_007401_DMM007401TableS3.xls-SRBCT_up-Unnamed_4
Caption: Supplementary Material
Genes (88): CADM4, SLAIN1, HAPLN1, HES6, GPX1, DLL1, EFHD1, INSM1, ATP1A1, FGFR4, ATP1B3, TSHZ2, POU3F1, ASCL1, RGMA, CIB2, SIX6, PKNOX2, MYC, ELMO1, CYP2C19, CD82, TSPAN7, NOVA1, FABP7, SMOC2, NKX2-2, SOX2, MSI1, SOX9, SPRY4, NOTCH3, ARF4, SCG3, LGALS1, HES3, PKP3, HEXB, RUFY3, SALL2, FABP6, ETV4, SYT11, SIM1, CTSV, ELAVL3, PADI2, NDRG3, PTPRN2, CRIP2, TSPAN2, LNX2, PACSIN1, SWAP70, NFIX, APBA2, SYP, SLC1A2, CLDN6, IMPG1, SEMA5A, OLFM2, TMEFF1, MAPT, SOX3, POU3F3, TNR, C7, OLIG2, SLMAP, TIPARP, TRAF7, KLC1, BACE1, GNG3, GPM6A, RUNDC3A, CADM3, KRT17, KCTD12, GPM6B, CERCAM, APLNR, PPP1R14B, MR1, RGCC, JUNB, ETV5

Column: supp_007401_DMM007401TableS3.xls-SRBCT_down-Human_Homolog
Caption: Supplementary Material
Genes (139): S100A1, EIF4E1B, ANXA2, LTF, CFL1, PON2, GDF3, ELN, TRIM35, TTYH2, CHIA, CYGB, H1-8, SIVA1, CYP2J2, POU5F1, LPL, SRP68, PHC2, PMP22, PABPN1, HMGCS1, TATDN2, CADPS2, MID1IP1, ST6GALNAC1, SLC7A10, CA4, EIF4A1, BRD7, SIAH2, CYP11A1, CPEB1, OPA1, BTG4, SYPL1, PPT2, FHL3, ZAR1, GAPDH, RAB32, NME4, ELOVL7, TRIP10, SPTAN1, PPARGC1B, ZP2, FN1, GJC2, FHL1, ANXA3, SLC25A37, ACP5, PCIF1, EPCAM, MAP1LC3C, ZP3, ANXA5, PARP12, FOXD3, DOP1B, TRAM2, ACADVL, KIF20A, GMNN, MPV17, MTREX, FOXH1, SLC7A1, HNRNPK, KPNA2, BIRC5, KANK1, CAPG, ADSS2, CLDN4, CLDN6, HOMER3, DPYD, PPP1R9B, GPR17, NANOS1, DLGAP2, CST7, AFAP1L1, PHYH, ELOVL4, CAD, DSPP, QSOX1, BHLHE41, ELOVL6, LIPG, RND3, GTSF1, DYNLL2, DBNDD2, APOD, ENC1, GTF3A, MYCN, MTA1, MAF, CRYZ, HNRNPA0, SSUH2, QDPR, DLX5, POP4, DAZL, PPP1R3B, CCNA1, RDH10, ANXA4, UQCC2, PREX2, JAM3, TUBA4A, PCDHAC2, CLDN11, DDX41, MYOF, HSPA8, PPP1R3C, SDCCAG8, ADGRL1, A2M, CUTA, ZP4, DHRS13, ALCAM, PTTG1IP, ANKRD22, PABPC4, FLNC, GRB10, MOS, SYBU, CD9
